Gene lists read by software from the paper's tables and supplementary files (Rummagene). Names were converted to human gene symbols, whatever the organism studied; row order is not kept.

Genes (64): AGAP9 AHNAK2 AKAP12 ANKRD6 ARHGEF25 BAALC BEST2 BGLAP C1QTNF4 C3orf18 CALB2 CAPRIN2 CAVIN1 CCBE1 CCDC136 CCDC154 CLDN11 CNN1 CPEB1 CPT1C CRIP2 CRLF1 CRYAB CSDC2 CTF1 CYP2E1 DEMA1 EGFL8 ENO2 ENO3 FSTL3 HDGFL3 HSPA1A HSPB2 INAFM1 INSC LDLRAD2 MGP MMP23B MYL9 NGF NUDT10 PCOLCE2 PLPPR2 PRSS53 RASA4B REEP2 RGS5 RIMKLB RIPOR1 RYR2 SCG2 SCRG1 SFRP2 SMARCD3 SPAG8 SPOCK1 STX1B TMEM47 TMEM59L TMEM91 TPM2 WDR86 ZNF248
Column: 12967_2021_3102_MOESM2_ESM.docx-0-Downregulated_genes
Caption: to predict a set of common target genes. Moreover, the downregulated genes (Additional file **2**)  Additional file 2: Table S1

Paper: PMC8520297
